Paper: PMC5797829
Source: Rummagene, which extracts columns of genes from supplementary tables. Genes are given as human symbols even where the study used another organism, and not in the table's order.

Column: CAS-109-471-s003.docx-0-ADAM8
Caption: RT‐PCR for examination of the 13 proteolytic ADAM species and housekeeping gene β‐actin (Table **S1**)  Click here for additional data file
Genes (9): ADAM21, ADAM20, ADAM17, ADAM33, ADAM15, ADAM30, ADAM19, ADAMDEC1, ADAM10
